Source: Rummagene, which extracts columns of genes from supplementary tables. Genes are given as human symbols even where the study used another organism, and not in the table's order.

Genes (549): CCT7 TOP3B NISCH TPP2 BDP1 UTP6 NUP214 ATP6V0C HSPA5 FN1 TAF15 RPL28 TNFRSF10B FAM89B RNF216 MTA2 DYNC1H1 SMPD4 GTPBP2 SORD SIRT7 COX6A1 JMJD1C SRRM1 PRPF40A HP1BP3 MAD2L2 COA4 GOT2 DDX55 PPP1R15B SRRM2 CYFIP1 TMEM161A IRGQ EGFL8 KRAS GTPBP3 LPIN2 EXOG CDC20 QTRT1 WASHC4 PLEKHM2 USP24 PICALM LTBR FN3KRP EIF3G CTSD TRMT2A POLK AP3D1 HSPD1 PPP1R18 RABGGTB MIB1 FNDC3B GSE1 FERMT3 PLCD1 CHPF2 ENO1 TANGO2 NF1 RESF1 PPP1R26 NCAPD2 CCAR1 GOLGA4 UBE3A LDLR DVL1 RHOT2 ILF3 CHD1L PNPLA2 FBXW5 MAPK8IP3 SREBF2 SPTLC2 RABL6 FLNC VRK2 NDUFS7 ZC3H18 HIC2 MRPL24 CSNK1G2 DUS1L DDX42 PYCR2 AHNAK TIMM44 LMNA CLCN7 FAM229A TRAK1 FAM193B KIAA2013 LRBA NCBP1 SRPK2 OS9 PC TMEM259 ATG2A FADS3 NSD2 COPA ATP5MC3 SCAF1 NIPA1 ZNF598 PHF1 ADGRE5 PHKB IGHMBP2 MAT2A NCR3LG1 NUP62 YIF1B AP5Z1 CENPF WRNIP1 JUN NUP205 RLF TRAF2 SPG11 NFE2 BMP2K MACF1 KMT5C TMUB1 ANO8 ITGA5 ZEB2 RELT MTHFR MRPL38 RING1 WTAP GALE SEC31A SMCHD1 SLC25A37 USP39 IRF3 SIN3B SON POLG2 CTNNA1 PLD3 TJP2 RBM39 BTNL9 TALDO1 STUB1 SRSF11 TNRC18 SLC7A11 ETFA KAT2A FBXO46 CAPN2 CDC37 AGAP5 LZTS2 ZSCAN9 MFN2 NBAS SMAD3 TAF6 NLRP1 GOLGA3 RECQL4 NBEAL2 CCDC14 SLC3A2 KISS1R PIN1 KSR1 TPX2 HPS1 NACC1 MYO18A HBA1 MAP1B NKTR KAT6A DOT1L CCT6A SIRAL2 ID1 MINK1 PTCD3 SRSF4 PITX1 ACADS FNIP1 ENDOG VHL GOLGA8B CTTN STX16 AMH MYO9B PCIF1 REST H3-3B SLC38A10 VPS13D CPSF6 H1-4 PCSK9 TCOF1 DNMT1 ACIN1 LAMA5 ISYNA1 MAN2C1 TNFAIP2 ARFGEF2 NUP153 FASN TUFM CHST2 RPS6KC1 POM121C MED13 STIL MAN2A2 PPP1R35 PKN1 ELOVL5 ARFGAP1 ZNF513 EZR UBA2 ADAMTS14 MCM5 RPSA NUFIP2 HSPA1A DDB1 ZNF212 SEPHS2 CREBZF SUPT5H MRPL34 TUBB6 HMGXB4 MDN1 TRAP1 TICRR POLR2L HMGXB3 MRPS34 AKAP9 IFT25 DCXR TUBA1C IARS1 RAD23A PCNT RAF1 POLE BCR CCNL1 RALGDS SUPT6H NPIPB3 MCM2 DNAJC5 REPIN1 COQ4 PLEC PYCR1 SLC20A1 MYH10 MCM7 TRPC4AP BRD2 PIEZO1 CENPV ADNP2 GCN1 ABHD5 NMRAL1 RANBP2 YDJC ADGRV1 SLC25A10 RNF213 SEMA4C ASXL1 NCKAP1 GTPBP1 PCF11 DDX39B YARS1 SETD5 HJURP NFIC INPP5E DNAJB6 EXOC3 KMT2A EHBP1L1 BAZ2A HNRNPR ANKRD9 IFRD2 TGOLN2 NOP56 BCL2L12 RRBP1 EIF6 DHX30 CHD7 PPP1R10 TXNDC11 POLD1 IDH3B SNRNP70 NSD3 PRAME RPL27 LTV1 TTLL3 PRPF38B EZH2 KRT19 MSL1 RAVER1 HBA2 ATL2 MLLT6 GGA1 ZC3H3 LUC7L HGS CLN6 CTSB AGAP4 LSR SLC2A1 CDC45 WDR91 SYVN1 UBE2T ARID1A LGALS1 LZTR1 SEC16A HSPB1 DNM2 RREB1 GSTP1 BRD9 SBF1 ZCCHC7 NADK AKAP8 HNRNPH1 XPC MKRN1 PRRC2A SLC52A2 FEN1 PDCD10 COMT INTS1 RANBP9 FUS EXOSC6 CCNL2 SPTLC1 LBR NELFA TMPO ZBTB40 VARS1 USP20 PCNX3 RER1 IQGAP3 PTPN11 SCRIB NAT10 HES6 WDR11 GNAS SLC25A23 HERC2 SERPINB6 GADD45GIP1 ASPM APBB3 EIF3E RBBP6 EPPK1 KCNH2 MTR PLPBP PMPCA DYNC2I2 STK40 LY6G5B KMT2C EPB41L2 CPNE7 HSPG2 NFE2L2 UBTF HIRA OPLAH KRI1 D2HGDH ATAD3B SETD2 MTSS2 GPX4 MYO19 VCL MTMR14 SLC25A3 MRPL55 ANKRD13D ASH1L IER5 XPO5 MRPS16 TXNIP SNAPC4 HOXB3 MTA1 CABIN1 PIKFYVE CRKL ABCA3 PPM1F SLC44A4 EDARADD AKAP8L LRP8 FTL TMC6 BSG POFUT2 GAK PRUNE1 DDX56 DVL3 TUBB3 TSC22D2 ZMYM4 STK11 CFLAR SACK1H PI4KA WRN PCCB NSMF NDUFV2 VKORC1L1 SQSTM1 ELOC ACADVL SUN1 GALNT12 EXO1 JUP EIF3M LONP1 WDR74 IRF2BP2 NFATC2IP FBXO11 DDX27 BRIX1 ATXN2L PLXNA1 CCDC71L CASC3 SPG7 BAP1 NLK ICAM5 ANXA11 FNBP4 MSTO1 GATA2 ZYX WSB1 ABL1 MRPL14 UBR4 ANKRD11 PIK3CB CTSH GALNT11 PPP4R1 DPY19L1 DDX41 TRAPPC12 ANK1 ATAD3A DENND5A DDX5 ALG9 TYK2 MATR3 DNMT3B INPPL1 IGF2R XKR3 RINT1 NUP210 NSUN2 MYO18B PHRF1 E4F1 LTBP4 IFT172 MRRF TFR2 YOD1 TUBGCP6 SLC25A36 SH2B1 EDC4 NOM1 TAF1C ERP29 GARS1 TGIF1 PRRC2B SFSWAP ADAMTSL4 TBC1D24 PKD1 PCYT1A B4GALNT4 ATP8B2 VWDE HERC1 TRIP10
Column: mmc2.xlsx-ZC3H11A-gene_name

Genes (2485): CCDC88A TMEM214 HNRNPA1 LDHB HMG20A UIMC1 FNIP1 ABCA7 SH3BP5L SEL1L SEC24B CHD2 CAV2 NLRP1 TMEM161B MTHFD1L CLTC NUCB2 HNRNPH3 TPP2 RCE1 INCENP XPOT ZNF195 WDR43 MRPS21 CCDC18 FBXW2 ZNF273 GTPBP10 CALR GAK AP2B1 ARHGEF25 UBXN4 SMARCC1 EXOSC8 TIMMDC1 UBA2 RAF1 CLNS1A NFE2 ATIC H2BC12 CENPM LAMA5 KIF5A NF1 COPE SNX9 PABPC4 ALG8 FDPS PGP SPSB3 LCORL CHPF2 ATXN7 G3BP2 TMEM230 GFPT1 TRNT1 GATAD1 RBM34 SHC1 XRCC2 PPM1A RRP1B KRABD3 ZNF692 NUP58 PKMYT1 DHX9 WDR6 TRMT1 KIF5B PITX1 FAM193A PKN1 FLYWCH1 OTUB1 NECAB3 PRPF38A TELO2 HIP1R RUSF1 GTF2IRD1 AMDHD2 PLXNA1 CAPNS1 PHF1 FAXDC2 NBEAL2 TKT SSB FUS PRMT7 GIGYF1 DIS3 FANCI DDX27 ITPR1 ARHGAP21 MCPH1 CENPT PPM1F CMIP TIMCC SLC37A3 PJA2 WDR1 MIIP RBM25 FANCA SMC4 RCCD1 SNAPC4 ARID2 INTS1 TOPBP1 USP1 SEPTIN2 UBXN2B RFC4 MRPS18B SPTBN1 NAPRT PRCC ELOVL5 TFR2 CITED2 LARP4 FADS3 CLSTN3 ZMYND8 DCAF11 S100PBP NOMO3 ZCCHC7 MED13 ANKRD27 UCP2 NUMB DNAAF5 PRP4K GUK1 NUP210 ATP13A1 TTF2 NOL8 POLG SDAD1 ABI1 INPPL1 CAPN15 ADGRE5 SNCG DAB2 MAP1B PRKCSH CARS1 STARD3 REST TNPO2 RALGDS MYL4 ACAA1 DPP7 RTF1 CNOT6 PKD1 CCT8 UBA6 PHF12 EML3 TBC1D14 BRD4 DNAJB6 RHOBTB1 KEL DDX41 CYC1 SARS1 MAP1LC3B COG4 ENOSF1 UTP18 JTB SF3A3 MKNK2 RUSC2 DDX42 ERI1 CCDC59 TBP SLC25A25 VMP1 RNF34 UBP1 SETDB1 TUBGCP2 MCM8 RANGAP1 HK1 LRCH3 RNF123 KRT19 GPATCH1 NDUFA11 ZNF746 UQCC1 PITPNM1 SAP30BP MOB1B LRP5 SLC4A2 TAF4 FOXK1 GIPR EIF2AK4 CENPO ACTG1 ESRRA UBAC1 SENP6 SLX1A SEC63 AMH EIF4G3 POR LCOR GYG1 RAP1GAP CTSH PPP4R2 CCPG1 MTG1 NIPBL MBNL2 MCM6 CNOT12 TNPO1 RANBP9 LETM1 RCC2 HNRNPUL1 HEBP2 TRMT10C STXBP2 RPL35A MFN2 TIMM44 GNL2 AGTPBP1 RPS26 MRI1 ATG2A GINS2 DCTN4 FAM120A CNOT9 MUS81 GBA2 MRPL21 RBM28 FASN ACLY USP39 ZC3H7B RECQL5 SMG9 OSBPL8 KCNH2 MCM2 IST1 PUF60 CREBZF OSBPL9 THAP5 EIF3F TRIP13 ATP6V0A2 RAD21 CCNL1 RLF MLLT6 SLC25A1 CNTROB ZNG1B ATG4D PSMB1 CAMSAP1 NEMP1 RCL1 HS2ST1 E4F1 PRPSAP1 SDE2 NAP1L4 MBTPS1 GALE CHD9 FBXO9 TRABD FASTKD4 RXRB MTR ASXL1 GCN1 C6orf89 NME3 TRIM25 RNF44 ERMARD PNRC1 SLC75A1 PISD NDUFS3 D2HGDH CDYL WDR62 SLC25A24 UBR5 SLC6A6 SLC30A10 GATA2 USP6NL COASY TXNL1 AKAP8 TUBGCP3 ANKRD28 JAK1 MORF4L1 ICAM5 YES1 THRAP3 TRAF3 SH2B1 TPR SNAP23 PTPRS GOLGB1 STRN3 AP1G1 SH3GL1 ANO10 GPCPD1 STIM1 DLG5 RNF10 KANSL2 NSA2 STAT6 FLCN MCM4 MINPP1 DNMT3B PHTF2 ALDH1A2 ILF2 ASH2L EDEM1 EXOSC7 CLIC1 GPX4 CLIP1 ERCC1 VIM FERMT3 TARDBP CEP152 KMT2E SUPT16H MBOAT2 ATP2A2 METAP2 SHTN1 COX4I1 NACC1 ITPR3 CEP295 UBN1 SLC16A1 NOL11 IRF2BP2 POM121 CEP250 WNK1 EIF3B COMT F2RL3 RAB3GAP2 SLC2A14 SBF1 MYADM ZKSCAN5 NOM1 PLEKHA5 AKR1C3 PTPRA FRRS1 ZSWIM8 PSMC2 BZW1 UNC45A MEN1 KAT2A ARCN1 SCRIB KRAS SETD2 GGNBP2 SUZ12 EDARADD TMEM63B RBBP6 MYO1D MFF ZC3H7A HSPA1A CCDC77 EXOSC9 CLOCK TOMM40 ELP3 FCGR2C THEM4 HNRNPH1 IGF2BP2 PIAS1 ZNF430 ZNG1E IDH2 ZC3H13 SRP72 MBNL1 SMC3 DPY19L1 ZNG1A SRSF2 PPM1G PTS CENPU KLHDC4 BUB1B NUP133 SMG1 SLK SRSF11 RB1CC1 GPS2 YIPF3 MAT2A KNOP1 PDCD10 SMAD3 DDB1 CAVIN1 PUS7 STX4 POLR2A MAP7D1 SELENOO NBN SPTBN2 TXNRD1 ATAD1 TAL1 UBE3C RAB11FIP1 TSPAN14 SLC12A2 PCIF1 PPP1R15A GLS GSE1 HSP90B1 METTL8 NDOR1 RBM39 AGAP3 DDX39A NCBP1 GDI2 MRPS18C TCF25 ZMYM4 SPEN SOCS2 CD68 ARL6IP6 ETNK1 HTT RUVBL2 FUCA2 GLO1 MYO9B FCGR2A USP25 NUP153 DVL3 PPP1R12B UBE2K MSL1 CLINT1 URB1 SMURF1 APRT POLG2 MGME1 RNPS1 MDH2 CAD DNM1 DDAH2 CPED1 KLHL17 WASHC1 MPV17L2 LDB1 EIF5 COG5 RPL9 LY6G5B STARD4 TNRC6B YWHAE KRT8 KDM3B STT3A NGLY1 JARID2 HMMR KMT2C TRRAP FBRSL1 VAMP4 PRPF31 CPNE7 NDUFS1 DHFR ZBTB17 GTF3C5 OSBP TMEM168 ZYG11A ETFA TWF1 ICE1 ANXA7 MDH1 SLC38A2 SMCHD1 MAPKAPK5 H2AC6 EME2 PRPF40A RAB8B JUP TMEM161A DDX55 INTS11 NFATC3 CLASRP STAG3 KLF10 FAF1 CCAR1 MAPK1 IER2 XRCC6 SLC30A7 NUSAP1 ARID4B PPARGC1B CCT5 MARCKSL1 ASL EIF4A2 NUP205 ADCY7 PIEZO1 CDC14A NDC80 NUP160 MAP2K2 METTL3 CCT3 NBAS PAXBP1 PPP1R8 NT5C2 PCM1 PRRC2B GCC2 CFAP97 SOD1 SRSF4 ZRANB2 UBE2B DDX23 COP1 CCNL2 CTPS1 EIF2S2 VPS28 RPS19BP1 GALNT5 CHD1L CELF1 PAM16 H2BC11 QARS1 DDX51 SMARCA4 MATR3 GPS1 AP3B1 MCAM FGFRL1 RTCA ATG13 NCKAP1 SAFB CDCA7 TNRC18 BBC3 BLTP3A PATL1 LRSAM1 MED13L NDUFS2 HERC1 SSR2 ADAMTSL4 NDUFS7 TAOK1 ETV4 JMJD8 SREBF1 CHD6 POLRMT TPM4 AGPS DDX56 CSNK2B SLC30A9 WRN GEN1 EIF2B4 SLC11A2 CDC42BPG MAP4 SF3B1 EGR1 SEC23IP KSR1 YEATS2 CORO1B NPIPA1 XPO6 DHX38 HDAC7 MAEA MTOR KIF23 BCKDHA GPR108 MAP4K5 USP5 TMEM63A SSR1 MRPS25 CNPY3 VCPIP1 HECTD1 UGGT1 SLC20A1 PTPN7 R3HDM1 RINT1 DPAGT1 TARS1 HEMGN ABCA3 RIPOR3 CYBC1 NUP107 DHX34 ODC1 SCNM1 NSD2 MLXIP TBL2 TMC6 CDK17 STK11 MCM3AP SYVN1 PES1 GLUL ABHD16A MFAP1 FAM76B NAP1L1 GTF2F1 WDR19 SRBD1 NDUFA13 YDJC CCDC47 KLF6 ABHD5 UBE2Q1 SULT1A2 CIRBP MED15 ZEB2 OTUD3 GOLGA2 TRIM11 PTPRH NIT1 RUNX1 ACAP2 PHF19 GATC PSMC3 ADGRV1 ABCD4 DUS3L SCO1 TARS2 KAT7 MICU1 METTL17 ATG4B HACD3 MAN2A2 TFRC ATP5F1A PNPT1 CDC40 SMAD4 ATXN2L ZFPM2 H1-4 SIRT1 FAM53C NKTR WDR74 BAIAP2 KIZ ANAPC5 CNOT1 PTMS PGM3 NDUFV1 PAPOLA ERCC2 IPO9 EXT2 TMPO EHMT1 STAT5B RNF166 XRCC5 PTK2 LIG3 KHDC4 DHX29 PLEKHH3 AMFR SMARCE1 SEPTIN9 EPM2AIP1 GRK2 TTC14 ARRDC4 FN1 RIF1 PPP1R15B TAF6 CALM2 TXNDC9 CYTH2 ITFG1 RAC2 IFRD2 PRPF3 IRF3 SRRT NCOA3 LDLR ZNF445 NUMA1 HOXB3 ABO UTP6 SRCAP PRPF6 CHPT1 UBC CTU2 EIF4G1 SMAD5 ZNF609 CRCP CIAPIN1 GATD1 ZNF12 DIAPH3 TAF1D PTOV1 RPL19 CRAMP1 CC2D1B TXNIP RRM2 SPPL2B USP47 RNF168 LARP7 SRSF9 DSCC1 ZC3H18 TMEM245 ZNF254 UQCRC2 TRPM7 COPA NFX1 PDZD8 LYPLA1 RAD51AP1 SRRM1 PARL SPTA1 UBR3 AHCY LMTK2 ID1 TRAPPC12 PHRF1 RNF149 IMPDH2 MAP3K4 USP3 TUFM DHX36 B4GALNT4 SMARCC2 RABGGTB UFD1 CCT4 AUP1 MRPL37 WDR59 ARHGAP35 PXN GUSB NCAPH2 PCCB CLCN6 ATXN2 YIPF2 CAPN1 FXR1 CRPPA ELL ARID3A GSPT1 CASS4 ESRRB MARK3 ZNF431 BNIP3 MYO1C TRIM65 CFLAR CWF19L2 TACC3 RACGAP1 RRAS2 PI4KA PPP1R37 KIDINS220 CHAF1A DENND5A WDR26 IPO7 TRIP12 MTDH FURIN USP34 NFIA ASNS TAX1BP1 SRRM2 BRAF TRAP1 QSOX2 KARS1 SPG7 G3BP1 GRHPR STRIP1 KIF2A DBN1 NCLN PCSK9 TRIM41 CARD11 TRAK1 CCDC93 FTL TRAK2 USP36 EZH1 MACROH2A1 GALK1 NEU3 CPSF7 RBM33 PPAN PRDX6 CLPX DDX5 MCM7 PTCD3 MYO18B TRIM28 ANKRD52 CAPN2 TMEM222 YY1 OSBPL2 MRPS2 FBXO5 HOXB4 SCFD1 LUC7L3 RAB3GAP1 STRN4 ADAMTS14 COPB1 PLEKHM2 DDX11 MCM10 APLP2 MPHOSPH8 RFC1 HNRNPU PMPCA ELAC2 MCM5 CHMP1A FAM193B EIF2B5 TUSC3 SHMT2 TNFAIP2 SCAF8 GRAMD1A ACSS2 RALGAPB UBE2I TM2D1 KIF2C WSB1 ATP13A3 CHD3 HMG20B CERT1 CLCC1 ASXL2 RASA3 VPS51 TM4SF19 DDX39B RPL12 MAGOHB SERBP1 INO80B SNX5 PRIM1 HES1 DLK1 SLC25A13 YWHAZ PIK3C2A MYSM1 TUBG1 ERGIC2 CHD1 PUM1 ASCC1 NPM1 MRPL47 PTPN11 SERPINB9 ELP2 GOLGA4 MAPK12 STK40 CKB PIK3CB BRIX1 MRPS15 SHARPIN PMM2 FH AHCTF1 HDLBP PSMA3 EYA3 PCYT2 LYAR NUP188 CDCA5 CBS RPF2 ZNF598 DYNC1H1 HLTF CAPZA1 CCNA2 NFE2L2 SETX PYCR2 TRPC4AP UQCRFS1 PLK4 KIF14 HNRNPR GORASP1 PTGES2 PFN1 TNRC6A HGS OXNAD1 LMBR1 POLE ARGLU1 FBXL19 ACIN1 MGAT4B BRCA1 CIZ1 RHOT2 BDP1 CDCP1 AATF BRD9 NELFB RPL32 TBL3 ADAR SENP7 CNTRL AHI1 LIG1 SDHC IRF9 MRPS16 SETD4 XPC KIF21A KNSTRN TTC7B NFKBIA AAAS TNPO3 DYNC1LI2 FHIP2B NR1H2 KIF20B DDX24 GUF1 NHSL3 ARID1B VEGFA ACACA CREB3L2 SACK1H GGT7 DDR1 ATAD3A REV1 NUP155 WHR1 ZNF367 ANAPC7 NET1 NFXL1 PTBP1 ATPAF1 LARP1 BRIP1 CENPC PHIP SCARB1 MDM2 FECH FDFT1 TAF1C WNK4 CEP95 ARVCF STX7 PSAP CLASP2 SIN3A CDC37 DHX30 SLC2A4RG RAD54L MEAF6 ASCC2 TRAPPC3 HNRNPA2B1 AFF4 SUN1 PPIF CYBA DUS1L ACSL3 MAPK8IP3 MUTYH URI1 MRPS33 DOT1L CHKB TRAPPC10 MPV17 COG1 BPNT2 PLEKHJ1 NQO2 RRBP1 TTC3 CPSF6 HNRNPD RPL37 ELAPOR2 RHD IFT172 RBM15 ERBIN HAGHL DEF6 TMEM248 SCIN LETMD1 CLK1 DHDDS ECI1 MAPKAPK2 CSNK1G2 ANLN SF3B6 TSC22D2 PLOD3 RBM19 PDXK STRIP2 HAUS5 REPIN1 TMEM201 STAMBP SELENOS REEP4 POMP MRPS10 HSPG2 CNOT6L SERPINB6 MKRN1 DVL2 ATP5F1D ADGRL1 MRPL55 SSBP3 GPBP1L1 TXLNA BTF3 CCNB1 ZNF655 TRIM44 WDR4 HADHB MIB1 SART3 MDM4 FBXL13 SLC25A3 HSPB1 SLC12A4 ATG4C PDS5A UBAC2 STXBP5 CDK12 PSME4 PPIB RBM17 CKAP2L BAZ2A KANSL1 SYNJ2 CCNF NSMAF MYL12A CDK2 TNFRSF10B ZNF512 NARF MTA1 EPS15 DCXR SMPD4 PFKP LUC7L CHD7 HACE1 CDK10 PHKB HIRA AARS1 OSGEP RHAG EHBP1L1 IK UPF2 TTLL12 GNB1 RPA1 NRDC SLC38A1 NUP85 ARAP1 PSMD12 MKNK1 CDK13 ELP1 ABCB8 CR1L RALA EGLN2 DNAJC6 LMAN1 BAG6 NEMF EID1 WDR45B EBAG9 MAP4K4 NSFL1C FRG1 RTEL1 DCAF6 RAB7A BOP1 NSD1 TAPBP GDA U2SURP NPTN ISYNA1 POLR3A HDDC2 ZNF274 UAP1 SNRNP40 EIF3A UBR4 DLG1 KBTBD2 TET3 HSP90AA1 ACTN4 VARS2 HEXA TOP2B GOLGA7 SEC16A POU2F1 SNAP29 EIF2D PAFAH1B1 ORC6 NDUFA10 PSME3IP1 GFI1B ASH1L EXOC4 RPS27 SF3A2 GALNT12 ADIPOR1 PRRC2A PGM2 GRK6 ECHS1 MSH6 SERINC3 WDR5 MPC1 ARIH2 CFH LTBR PPP1R14A RECQL4 RBM5 MTCH1 WDR12 NFKBIL1 TRMT11 BSDC1 TXNDC5 STAT5A TBC1D22B EGFL7 DBNL SLC7A11 KLF1 NCAPG PURB STAT2 DPP9 ARPC4-TTLL3 NR2C2 LMNA DDX6 IER5 SCAP ZBTB48 DPH7 AP3D1 CTTN NELFCD RAPGEF6 EPRS1 MADD GNA11 KIAA0319L JMJD1C APEX1 OBSL1 SRPK1 PRR3 ERP44 FASTKD1 MLST8 NAT9 MIGA1 NIBAN1 ZNF276 SKIC2 ACTR1B STUB1 PYCR1 ZFP69B PSMB4 SFT2D2 ACADVL PPP2R5C RPN2 INTS4 FGFR3 VTA1 CDK5RAP3 LARS1 MOV10 RPRD1A SORT1 PPARD NCAPD2 COLGALT1 SPDYC NCOR1 RFNG FBXW5 PRKCA NPRL3 SDHB CLCN3 PABPC1L DCUN1D4 NAA40 EIF2AK1 USP15 AKAP8L BAZ1A PCYT1A VARS1 MBD1 SETD3 TECR NLRP2 HMGCR USP32 POLD2 HPS1 SLC18B1 NISCH PLOD1 PEX16 SKI ACBD3 NAE1 NPAT PPP2R1A CRACR2B EPB41 UVRAG PLCD1 PNISR FTSJ3 TRIM33 RNASEH2B GTF2A1 NT5DC2 ARHGEF12 PSMD5 LRBA TSEN2 PTPN23 VPS52 NARS1 NOL9 TIMELESS MYO19 TBCE ZNF277 IMPDH1 EGFL8 CC2D1A FLNC WDR48 MTA2 LDHA KNTC1 KPNA2 ATM SRPK2 JUNB CDCA8 GOLGA1 RPS20 NDC1 HSPA9 CBL CTCFL PTEN CWC22 FANCD2 FLAD1 TNNT1 COQ8A SFSWAP GGA2 ZNF577 KDM1A NAT10 MRPS22 DNAJB11 ECD CLUH IBTK MOGS HEXB SPAG9 AAMP ECPAS DHCR7 TBL1XR1 EMC1 HES6 CRELD1 NOMO2 PFKL RPL31 CHD8 AKR1C1 DNAJC8 TMEM138 CEP290 IGF2BP3 ANKRD12 SLC2A3 CAP1 EEF1D CCT2 SUSD1 MAP2K7 CDK5RAP2 FOXJ3 SLC5A6 ICA1 PRPF38B UQCRC1 SLC25A37 KCTD3 WTAP BZW2 ST6GALNAC1 CTNNB1 UBQLN1 PDE8A NDUFS8 VCL IREB2 ATP5PB BCCIP ATAD5 PPP1R35 KIAA2013 PNKP MLH1 PPP1R18 UBXN7 SND1 AXIN1 HEATR1 ELF1 PRSS21 MAD2L2 SLC2A1 USP45 ANKRD17 ERGIC3 MORC3 KDM2A TSR1 SERPINH1 MDC1 BCR FKBP5 MACF1 PPP3CB OLA1 RILP PKN2 RPS24 CCDC174 TNXB CORO7 AP5Z1 MAST2 KDM4B USP7 MINK1 ZFR ADRM1 DNMT1 SGTA WAC WBP2 TBC1D15 HNRNPL DGAT1 DDX21 AKR1A1 PSMD11 ZNF280B KIF15 SLIRP PARP6 TSC2 ANKLE2 MTHFD2 SUPT5H HES4 PCNT AKIRIN1 NOSTRIN MARCHF6 BCAT2 CTNNA1 TMEM209 SUPT6H PIM3 AEBP2 POM121C CIB1 MOB1A SMN1 TIA1 STX16 NR2C1 NRAS ATF6B HDAC1 ARFGEF2 SPTLC1 CHAF1B SNIP1 YBX3 MRPL45 PDAP1 PPP1R12C XPO5 HSPD1 COL18A1 MAN1A1 TXNRD2 SUN2 GSR HNRNPK UPF1 RARS2 LYL1 CROCC HMGB2 MMADHC TBK1 MRTO4 DYNC2I1 MTF2 NDUFV2 BPNT1 ATP5MK UHRF2 NSUN5 CAST EXOSC10 PPP1R12A ARHGEF2 EPN1 SELENOI FNDC3B POMK SEC61A1 SSBP1 POLD1 ANKRD10 IFT25 CD81 FAM20B MSTO1 SLU7 RPS15 TRMU MRPL4 CLK3 NRBP1 UBR1 PTPN12 RNF126 SNX29 TANGO2 SCYL1 OCIAD1 EIF2A BLVRB GPAA1 ATP2B1 PRKCB EBNA1BP2 PCMTD2 LSS TYK2 SREBF2 ARRDC3 PHPT1 SUPT7L CEP44 DYNC1I2 NMT1 VRK1 SLC25A11 SRP54 SON KHDRBS1 CEP350 CNOT8 DAP3 CDC20 RBL2 ZKSCAN1 PPIL2 UBTF PIGT POLR2E E2F6 SIGIRR FBRS SLTM ZFAND6 AFF1 SKIC3 FUBP1 ABCC10 GTPBP4 ACTB TACO1 USF2 CELSR2 POLR3D IDE BRWD1 HERC2 AURKB SART1 EIF4G2 CFAP161 STAT1 GADD45A SCAF1 CDC34 GATAD2B CSE1L SLC39A7 TDP2 UFL1 YARS1 RPS7 GRB10 SFXN1 VEZT PRR11 DPF2 DRC4 CENPE DMXL1 ILK P2RX1 SUCLG1 UBXN11 PDXDC1 ANAPC1 DDX54 KAT8 TRIP10 ITGA5 CDK9 MBOAT7 ECT2 SREK1 TRAF7 KXD1 DLST TBCD STAM GGA1 ASAP3 CPSF1 SEC24C KDM5B LATS1 GART E2F8 KIF18A BRD2 SDHA PITRM1 IARS1 NT5C3A DDX1 GALNT2 AKR1C2 CARD9 EML2 FHOD1 LRCH4 PSMG2 MYLIP RPL5 DNAJB14 NUP98 GALK2 MKLN1 KRI1 CNDP2 LTN1 DLD PHKG2 AKR7A2 LYPLAL1 RANBP3 METTL22 DMXL2 DROSHA SPHK1 KIAA0232 NCAPD3 SCYL2 MYO18A SFPQ NKIRAS2 GLUD1 SNAP47 ATP6V1E1 CHFR NCAPG2 SBNO1 SBNO2 BUB1 RAB10 SPG11 IFRD1 TCERG1 COX5A HDAC5 U2AF2 TM9SF4 SEMA4C ACAD9 RAB11B SLC35F6 OBSCN OS9 NR2F6 UNC13D SMC5 RBL1 WDR33 LCAT ATR GMPR RRP36 CIT MBD5 MAN2C1 R3HDM4 RNF145 RICTOR NOP53 PSMC3IP NT5C MVD AGAP1 HAX1 PNPLA2 TUBGCP6 HNRNPDL TJP1 NELFA HSPA1B SLC3A2 NFATC2IP DGCR2 MCEE RNH1 PKN3 BAZ1B WT1 PHB2 NUDC GFM2 NUP214 RDH14 NOL10 TCIRG1 BMS1 TAMM41 ARHGEF1 LONP1 KIF22 DCAF15 ODF2 POFUT2 OPLAH DCTN2 ITSN2 BECN1 DNAJC21 MYB GTF2E2 ATF6 SESN2 AGO1 GOLGA8B PANK4 PSMA4 LZTR1 TIMM13 TLN1 POLR2B HJURP PPP1R10 GNAS RSRP1 MRPL32 HERPUD1 INSIG1 NOP58 AGO2 TRAPPC11 IQGAP1 MRRF PPT2 PHF3 CAPRIN1 ZC3HAV1 ITGB1 CLK2 SLC9D1 RAD50 MTHFR PRKAB1 SLAIN2 TBX18 CERS2 BACH1 MIER2 SURF4 TCF12 ADNP AKT2 VPS13D TOP3B VHL SLC25A23 CD63 P4HA1 MRPL12 CD151 SPRED2 SLC45A4 RPL27 GPBP1 ADD1 CENPF ARID1A GOLGA8A UBN2 PLCL1 SCD ZC3H15 OPA1 NDUFB4 WASHC5 EZH2 RPS28 NOMO1 GFM1 RSF1 PDLIM7 DPY19L3 ICE2 TET1 CEBPZ CSPP1 ANXA1 DEAF1 DHX15 ATP5MC3 UBAP2L COQ4 TRIM24 CCZ1B SUGP2 PPIG VRK3 UTP4 RNF40 PSME2 RELT MYC REXO1 APOBEC3D TAF7 CDC45 GNPTG LENG8 PHF20L1 DVL1 BORA PAXIP1 ETV1 FPGS GTF2I AKT1 ANKZF1 VWDE H3-3A DARS2 ASB1 VAPB CDC73 PAIP2 FAAP20 ESYT2 ORC1 ILF3 NUP93 ASPH TMEM259 SFMBT2 MRPL3 LYN BSG CIAO1 FKBP8 FADS1 SAFB2 ADAM9 SQSTM1 ANK3 FOSL1 FBXO44 CD46 RPS6KC1 INTS9 WDR55 BHLHE40 PDLIM4 DYRK1A CD2AP YTHDC1 AK2 IGF2BP1 SH3GLB2 TGFB1 DPM2 NUCLEOLIN DAPK3 SARS2 KIF11 HMBS ATP6V1B2 MTIF2 KATNB1 RNF213 ARHGDIA LRP8 HOXB2 FOXK2 DGKZ DMTF1 HMGB1 GGA3 TMED5 ACY1 GORASP2 GTPBP3 AFMID BIRC6 ARRB1 CARS2 ATAD2 TSPAN3 ANKRD11 ACSM3 SMG7 TMEM59 BRD8 NOP56 MSH2 CDK1 ARFGEF1 KIF13B CEP85 ANXA5 ADAM10 EEF2 PDCD11 LRPPRC MORC2 PGD FUBP3 NOLC1 TRIM27 RGL2 UBFD1 CAMK2G HBA2 SEC24D ZMYM2 VRK2 USP20 TTC19 FAF2 ARHGAP11A ANK1 FANCL AHNAK DYNC2I2 POLR1E FTH1 ACO2 SATB2 SEPTIN8 B4GALT5 HP1BP3 ZNF638 DDX59 SURF6 CIAO3 MKI67 POLR3K HADHA GOT1 TERF2 MTO1 CYFIP1 BPTF AP2M1 MED25 CNST ZNF207 ENPP3 TOP1 TNIK BCLAF1 UROD TONSL PSPC1 WDR27 MFSD11 THAP7 ATP1A1 RABL6 ERCC6L2 TRIM8 NCSTN TFG GOLIM4 OTUD4 NRBP2 AGRN JAK2 USP8 MAN1B1 CCSAP CUL7 ATP2A3 SCG3 P4HB PPP6R1 ACADM DNM2 BROX HARS1 PCF11 IARS2 ZWINT ACAP3 PSMD7 TRAPPC8 EIF2B1 LPIN1 LMNB2 TRPV2 ZNF92 TRMT2A KIFC1 HSF1 GATAD2A JUND UCKL1 PPP4R1 CHTF18 DIAPH1 SYMPK EIF5B SLC29A2 NPLOC4 TMED4 ZNF513 PNN UGP2 MAFG VPS13B SASS6 PRKAA1 YIF1B PRMT1 TLK1 EFTUD2 ZFC3H1 KLHDC2 TMA7 ESYT1 SNRNP200 DAXX RNF111 SSRP1 PMPCB KMT2A TAF15 EDC4 MPHOSPH6 PSMD4 SLC37A4 WARS1 ABL1 MRPS5 CLSPN CTSL ZNHIT1 GTF3C1 GARS1 RANBP2 RNF216 KAT5 OGFOD1 INPP5B USP24 POMZP3 THOC1 FAHD2B RFC2 DARS1 LPIN2 KLC1 SLC1A5 DGKQ CTSC BMP2K TOP2A HMBOX1 LMAN2 AGAP4 DDIT3 TPM3 TPX2 PDSS1 UROS MARK2 NUCB1 EEF1A1 ETFB MDN1 CCDC9 CHCHD3 SIRAL2 ASPM NEU1 SEPTIN11 ZNF561 ABCF1 ABCC1 QPCTL DGCR8 DENND4B RPL21 CBFA2T3 TGOLN2 USP33 FXYD5 TNIP1 USP16 ADSS2 ORC2 LBR CSDE1 HNRNPM H1-3 KRT18 HDAC10 PPFIA1 RDX THOP1 TRPM4 SP3 PARP1 HSPA5 SEL1L3 PPP2CA PDE7A HYOU1 STIL GMPPA TP53BP1 SERPINF1 HBP1 ADAM17 NUP88 MRPL28 NSUN2 BABAM1 NAA15 TTC17 B3GAT3 MON2 IGF2R COA5 PARG PIGG GRAP2 TCF3 NEK1 RUFY2 HSPA4 RRP1 MYBBP1A UNG P3H1 CXXC1 THUMPD2 DNA2 CEP192 LTBP4 PRPF8 TMEM183A CEP57 GMEB2 CKAP2 WDR73 MYH9 GANAB TP53BP2 CDC5L HMGXB3 TEX10 OGA SF3B3 ZNF687 TPI1 TRNAU1AP NSMF AMPD2 UBE4B PHYKPL BAP1 GIGYF2 GID8 NR2C2AP POMGNT1 DHCR24 TUBB4B EXO1 APEH SIRT7 PLCB3 NDE1 ENO1 DDX50 FARSA FASTK INTS7 DAPK1 PPP1R16A FCHO1 SF3B2 GLRX3 EZR CD55 TRIM38 TUT4 GTPBP1 TFAM ESS2 TLK2 VASP PRRC2C GPI MPHOSPH9 FLOT1 ZNF175 ARPC5 PKP4 CDC6 SSX2IP XPR1 NMRAL1 MCM3 CTBP1 GHITM DCTN1 CCHCR1 POLDIP3 ATP6V1H SCAMP2 TATDN3 TCOF1 PARN BMP1 CD164 FAR1 CENPN EP300 ANTXR2 IPO11 GAPVD1 UBR2 UBAP2 TRIP6 MICALL2 PPWD1 TSLIG3C PDCD2 H1-2 CDC42BPA NSD3 CPAP HNRNPAB SETD5 SNAPC5 CARM1 SLC44A4 HSP90AB1 AKAP9 GOLGA3 MBD4 CLCN7 TTK RELA VCP WDR37 TAOK2 ATAD3B RPL13 SAMSN1 IQGAP3 LZTS2 TMEM165 SMG5 ERN1 USP48 GMPS RTF2 WDR70 GTPBP2 RREB1 RFWD3 COCH ANKRD13D NDFIP1 GMPPB DCAF8 DNAJC5 RPS23 FNBP4 TROAP AARS2 EHMT2 INPP5E PLEC PCNA RNF214 RPL26 SEC31A CEP170 EIF6 CKAP5 RAVER1 ANXA11 WARS2 MFGE8 NASP EXOC6 YWHAG XPO1 PRKDC UNKL E2F4 BRAT1 MARS1 ATF7IP PLXNB2 POLR1C TALDO1 CDAN1 PRAME SRP68 MIA3 FAM78A H2AC25 UBE2T NFIC TMEM50B GSTK1 CCNH CABIN1 DNAJC11 ITCH KPNA6 FDXR NUBP2 POLH CCM2 USP10 GSTO1 NOC2L AFDN XKR3 SNX13 REXO2 MSH3 CDT1
Column: mmc2.xlsx-PRPF8-gene_name

Genes (1106): CASP10 ECHDC1 MPHOSPH6 PRNP NCAPD2 HMGCS1 PDZD8 NAT14 DNM1L SET METTL16 SQSTM1 GLUD1 PPT1 PROS1 SMCHD1 RTN4 IL17RA GATC TGFBR1 CYCS RNF115 DAP3 PYROXD1 ZNF277 SACK1H ZC3H7B GM2A CFAP97 ZC3H4 USP34 CEP152 BRF2 AK3 RUNX1 SLC25A15 CSTF2T PRRC1 METTL17 MFN2 BPNT2 HELZ SLC12A2 BCLAF1 ACTR10 MTDH ZNF664 SETD2 PJA2 CDK12 CALU SYVN1 VTI1B PYCR2 HIPK3 DSG2 CENPF GLRX5 KIF2A TANGO2 CBX3 PNMA8A HERC2 ERP29 SMARCB1 HDGFL3 LYPLA1 UNG RREB1 ZNF675 SQLE TMPO CD81 CLINT1 ZNF787 ACVR2B LATS1 PEX26 COX20 CDCA3 STIL HDGF PGM3 EXT2 CARM1 NF1 NUMB KDM3B ZBTB12 GALNT2 GTF2H3 PRELID3B HEMGN CCNI LIFR ACOX1 RSL24D1 UBR1 DNAAF3 SPART CAVIN1 ATP6V0E2 SEPTIN8 FBXO46 CHD3 HIPK1 SPTA1 HHEX MED10 MTR B3GALNT2 ATAD5 DCAF16 SURF4 CTSA RRBP1 POGZ HSPD1 BUB3 TDP2 HYOU1 KIF11 ATF6 BOD1L1 NBN CTH SDHD ASNSD1 ERLIN2 ABL2 TRIM11 OGFR PGRMC2 AFG2A POT1 NEU1 ZMPSTE24 VANGL1 LARP1 XPC GGCX TBCD CDKN1B LPL PYCR1 ATXN7L3B DSC2 ERF BBC3 LIG3 MAP4 LEPR MRPL41 AHCY CENPB UBE2N NPM1 KCTD15 ZBTB7A VIM LCORL EIF4B C6orf120 BACH1 STAR C6orf62 TRPM7 NCAM2 HOOK3 NUS1 GAN NOM1 ATF4 SLC25A13 SDC3 SUN2 KCNH2 SRSF5 PRRC2A MKRN2 MAPK6 VPS13B PFDN6 FLNC NOP9 ADIPOR1 NUB1 TAF1D MAN1A2 MCFD2 CYB5R3 DOCK8 RALB SRRM2 VAPA B2M PLPBP PIKFYVE OSTM1 LRRCC1 ORC6 AGPAT1 KIF21A SLC39A8 ASH1L PDIA3 DEGS1 LYL1 TTC3 TMED5 GTF2I DNMT3B ERCC2 EXOSC9 SUPT16H SASS6 MACF1 SHOC2 CNPY3 MRPS16 RAB6A IGF1 RAC1 ITGAV HSD3B7 STX12 DYNLL2 HIVEP1 SAMSN1 CDK6 ANO10 MRPL30 SOD2 VPS37C PRKDC CLCC1 ACSM3 CDC42 ZNF273 UBIAD1 RHBDD2 DCAF17 TMX4 LASP1 LAPTM4B TET1 DNM2 BCL7B MTF2 RRP1B ZNF121 BROX RIF1 SMG6 KCTD3 FHL3 NME4 TNRC6A CBL SLC25A38 REST PGPEP1 DHCR24 PHKB COX15 N4BP2 SDHC HSPA9 NLRP1 PTPN1 GGCT RALA PEX14 BCAT1 POLE3 UBA5 FAM204A TNPO3 AHCTF1 RAB31 PSPH LRIF1 PNISR DHDDS USP32 POLR1G ARID1A PPP2R5C SPRED1 MYO18B KCMF1 PSEN1 ANP32E ZNF580 UHMK1 LMNB1 HPS5 MBD2 GCSH MPDU1 RNF10 TBC1D24 TJAP1 YWHAZ ABHD5 ACP1 ANTXR2 PEX2 XRCC2 RBPJ R3HDM1 SEMA4C RAC3 RFC1 D2HGDH LRRC8B ERAL1 VPS13D RANBP2 CD59 UBE2V1 MYO18A ADAMTSL4 IPO7 AK2 MAT2A PTTG1IP NT5C3A BAP1 SSB EIF3E TOP2B CD164 PEX13 RNF168 SSR3 SNAPC4 SLC25A17 RAB1B LARP4B VHL SLC7A6 PSAP TCF20 OPA3 METTL5 EMC1 HMGN1 EPS15 PPP1R12A VAT1 RCSD1 SCAF1 SELENOF BAZ2A PCMT1 MCM3AP LRPPRC GSR TXNIP TRIM44 SCNM1 CHD7 MPHOSPH10 EIF2A BLTP3B TLK1 SLC39A7 BAHD1 NEK2 RAB14 FXR1 PBX2 RAB5A DLAT SLX9 AKT1 SLC31A1 DMXL2 FASTKD2 ASAH1 WAC HNRNPU ALDH5A1 FKBP5 CTCFL SNX17 ITGB1 GCC2 HSDL1 CASP3 ANK1 HSPB1 BRCA1 SDE2 MFGE8 DYRK1A MRE11 NDUFA10 PRR14L ELOA UPF3A VRK2 REV3L NASP PPA1 XPO5 SF1 TRIM59 CPOX U2SURP VRK1 CSNK2A1 KIAA1958 ZNF428 BOLA3 AKT1S1 KRAS KAT5 YRDC GNPTAB NDFIP1 SUZ12 GOLGA4 TYMS MEF2C INAFM1 TLK2 VWDE CALR RAB3GAP2 TCP1 ATXN2 MAP4K4 ATP6V1E1 MCL1 TFG VEZF1 CTSD AGK BAD SEPTIN9 MTIF2 POM121C TPD52L1 MYH9 THRAP3 PPP1R8 TMUB1 FBXL12 IRAK4 PRKCSH CDK19 NDUFS1 CPLANE2 DCTN4 ADNP MSMO1 DHCR7 OGFOD1 NKIRAS2 ZEB2 LCP1 PPIF IVNS1ABP SETD5 BIRC6 HDDC2 APOL1 CLIC4 TMEM97 ZBTB44 FBXO7 FBXW4 NSD1 RNF138 FAM117A LARS2 RPRD2 TMEM38B VPS35 CLCN7 RUSF1 TMEM242 TCAF1 BPTF YIPF2 MON1B SRD5A3 COQ8B GNS SMAD2 PARL SNX15 GNB1 GARS1 ARHGAP5 MTHFD1L MCM8 GFM1 SCG3 MSI2 RDX VCP PLAU TNRC6B GLE1 ICE2 PEX19 RPIA ARCN1 AFG3L2 TMEM126B PNP ALDH6A1 UBE4B PTPN11 OTUD7B ARL6IP1 RRM2B ARHGEF2 IDH1 COA8 CHMP2B GTF2H4 RNF213 CCT5 PDAP1 HMMR CALM3 LMNA NES DNAJC5 PRR7 AHNAK R3HDM4 LDLRAP1 SLC25A42 MARCKSL1 PKLR ZNF254 SLC30A10 SCAF8 KIF5B STT3B XPO1 PPP4R3B RESF1 PAICS BRI3BP HOXB9 AP1B1 ACSL3 ACAT2 DLD KMT2E GTF3C6 STAT3 FLVCR1 SEC31A ZNF609 RBM25 LSM14A WRN XPNPEP3 RTN3 YME1L1 FBXL13 CLTC IDI1 ETFB VMP1 GALNT11 SENP6 PNPO TRIM65 FN1 SLC25A22 FARSB ACTB OLA1 ATM MTHFR DENR MAPK3 MDC1 CDV3 POLK RSF1 MOB1A PLOD1 PPP1R15A TMEM127 GATAD1 RPL15 TOMM70 HNRNPK ARFGEF2 RAD51AP1 CSE1L FBXO5 DNAJB1 GOLGB1 ANP32B GFPT1 NSUN2 VCF1 SMAD4 PACSIN2 CCND2 EPB41 SC5D HYCC1 AP1S1 HIRA NUP210 FBRS DDX42 ATP13A3 WAPL OPA1 SMC4 ZNF493 MPZ LMBR1 NSRP1 NRAS ADK SPTLC2 LBR NIPBL EIF5B PTEN NEFH HNRNPAB RNF14 TTBK2 ANAPC10 KPNB1 HNRNPR SERPINH1 RB1 MCCC2 TSLIG3B APC RAB33B MOCS2 PDHX SPTLC1 ATP6V1A CHCHD4 MDM4 SPCS2 MEIS2 LMNB2 PPM1F PABPC4 NCAPD3 SPTY2D1 SDHAF3 ALAD ALDH4A1 CTTN CYB5B RLF CS SESN2 NDUFB5 DDX6 HOXB2 PHRF1 KDM1B KDM5B DEK SUMF2 SKIC3 VKORC1L1 MAPK1IP1L TMEM33 CYFIP1 C1D DDX18 CLCN3 EGLN1 ESCO1 SEC63 KIAA1191 SIX5 PPP2R1A HSPG2 SRSF9 LPIN2 FECH GATA2 FOXN2 CCNA2 USP10 GUF1 ZNF518A CAPRIN1 PIK3CB EDEM3 SPAST CCNC COG5 TPM3 SLC25A32 UBE2E1 LYN ZFC3H1 BDP1 EXOSC3 RICTOR APEX1 SCD PEX5 BCKDHB SYPL1 GNL1 FOXP1 MTPN LPIN1 KAT6A CSDE1 CBX1 SLC2A1 RBBP6 LEMD3 UBE3A ERI2 TAL1 SLMAP YARS1 MSH6 SH3BP2 RBM22 AP3B1 ATP11B SBDS SPEN UNC13D MRPS35 MATR3 ZNF124 CENPU HEATR1 DDOST ZNF92 SLC25A24 ERBIN MDM2 NCOA4 WDR55 AMPD2 SLC39A1 KIF18A SMC2 STARD4 ECE1 POLR1D NAP1L1 HNRNPDL LRRC47 HES6 POLH TPI1 ASF1A ZFR KIFBP SRSF4 PPIL4 EIF4G3 SLC50A1 MMADHC CALM1 ANXA5 HNRNPA1 HNRNPD PRRC2C SLC40A1 KXD1 EGLN2 DOHH EHBP1L1 PLEC WARS2 GATAD2A MSL2 AZIN1 DDX21 ASPM CTBP1 ARHGDIA DYNC2I1 FBXL19 CCNT1 ABCC4 KRR1 ZNF106 LYSMD3 KMT2A CCT2 PREPL ZFYVE27 GLO1 SRRM1 PNRC1 MAP1B XPOT RALBP1 SMAD3 DIAPH1 IFT80 MAK16 MTRR FGD6 ZNF280B SREBF2 PAFAH1B1 MMACHC NUBPL PYGL SNAP29 RFK TPK1 CLN6 GANAB SP3 GSPT1 LYZ NR2F2 SMARCA5 MED13 CNOT1 ANKRD40 TOPORS PHF3 LRRFIP1 MAPK1 TBL1XR1 CBS PCNT GMPS VCL TRAPPC11 SNRNP48 SEMA7A AGL TTC19 SRP72 ZNF394 MVD CCT6A RPL31 APOBR AFTPH PPP3R1 DAZAP1 EIF5A JUP PCSK9 MTOR FAM168B ZNF91 ZFP91 RRP1 PGAM5 EPRS1 APTX KAT2B HNRNPM KCTD20 EXOSC6 TOMM20 TARDBP ZNF263 PRP4K EPB41L2 MEPCE UBE2G2 ZMYM4 CDCA5 ALDH18A1 CRTAP PTBP3 EIF2B1 CNOT2 UBN2 MVK KLF3 TGFBR3 TOP2A SELENON KNL1 GTPBP4 ZNF768 RAB7A RWDD1 STING1 KIDINS220 GMCL1 NR3C1 COG6 NCAPG LDLR C19orf25 LIN7C TRIM56 INCENP BCL2L13 EIF4EBP2 IMPA1 UBTF HADHB NACC1 POLR3A MLF1 VAPB UBE4A FLNB PDS5A ESRRB CD151 THAP5 FTO MCM4 LMAN1 PPAN DPM2 CEBPZOS NFE2L2 TET3 TMEM183A UBR4 ELL2 NUCB2 TNIK B4GALT1 DICER1 SRSF10 PPIG PIGK ANKRD12 TUT4 BRD4 PIK3CA PAK2 MKLN1 BLOC1S6 ZC3H18 FAM20B AKNA EED GNE VAMP8 RAB27A NAA15 PSME4 AGO1 ST13 ITCH KIF1C USP1 SUMO1 LSS KDELR2 STK11 NFE2L1 SH3GL1 MTMR2 CXCL8 HLCS DBT BBS4 KIF14 LARS1 RING1 PRKRA P4HA1 RNF2 TMEM109 TOR4A AGGF1 MEX3D DNAJC21 TAF15 TSR1 SON METTL2A HNRNPA0 JPT2 FUCA2 WNK1 DNAJA3 SLC19A2 ANAPC16 NR2C2AP KIF1B OXCT1 YWHAG BNIP3L NOLC1 MED13L PRPF38B ADAR NAP1L4 ZNF138 NUMA1 PNRC2 COPA YY1AP1 FUS CMPK1 ADAM17 YTHDC1 CYP51A1 ISG20L2 COPB1 CLASP2 SMARCC1 CCDC47 DPM1 RPL9 BRIP1 GLUL RAD23B TOR1A FBXO38 KIAA1143 RARS2 RHEB CBLL1 CDC73 PSMD11 IARS1 SNX3 ACTG1 SCARB2 CALM2 SEH1L NSD2 CPED1 RAB3GAP1 C1orf159 NUP153 FBXL4 AAGAB ZNF217 IGF2BP1 NIPA1 RSL1D1 PMP22 HPCAL1 EIF2AK1 GLG1 TMED9 FANCF PUS1 HIC2 GOT1 ASXL2 TM9SF3 CD46 CDC6 CENPE STAT1 ANKRD11 SAMHD1 GMPPB PRKAR1A AP2S1 PIGQ ATP6V0A2 TIAL1 TGOLN2 DEF8 WASF2 IARS2 NPRL3 SPCS3 KLHL21 AGPS TMEM165 ABL1 STX16 CD2AP DNAH14 KCTD2 MTHFD2 PDIA6 NET1 OSGIN2 ERICH1 NIPA2 MKI67 DNAJC19 TMEM230 GNPNAT1 DRAM2 RB1CC1 BTNL9 RIT1 RGP1 SLC16A1 MAX KMT5A
Column: mmc2.xlsx-FAM120A-gene_name

Genes (81): TMPO LBR RAB3GAP2 ATF4 NFE2L1 WAPL CORO1B ANKRD11 LRBA ASH1L BBC3 RBM15 HHEX CD151 CDKN1B EPHB4 PDLIM4 SF3A2 RANBP2 TNPO2 SMC3 CEBPB LYSMD3 ARID1A ANKLE2 CBS SDHA DNMT3B TNRC18 SEC62 CTC1 HSPA5 HOXB9 KAT5 KRAS LDHA RB1 CAVIN1 NAA15 CALU SRRM2 TRIP13 ARCN1 PKD1 LSS TRIM28 DHX30 RRBP1 ZNF787 MAP1LC3B MCM3AP JUN KCNH2 KLF10 SNRNP200 NFIA GATA2 PRELID1 SLC16A1 FLNC NDUFS7 NBEAL2 RAB7A SON NHP2 PHB1 NUP205 TGFBR1 SPAST CCDC12 ACVR2B APOE YBX3 POLR2A DNMT1 SMARCC1 RPL35A TPR INO80B HERC2 SQLE
Column: mmc2.xlsx-PUM2-gene_name

Genes (5): EIF3G FAM120A LIN28B PUM2 SF3B4
Column: mmc4.pdf-2-PRPF8

Paper: PMC11639743 (part 2 of 2)
